Paper: PMC9537343
Gene lists read by software from the paper's tables and supplementary files (Rummagene). Names were converted to human gene symbols, whatever the organism studied; row order is not kept.

Column: v1.xml-Table_2-GeneSymbol
Genes (20): HAPLN1 CHI3L1 IL1RN CXCL13 IGFBP2 TGFB3 HTRA2 NRP1 EPO GDF15 IBSP FCN1 XPNPEP1 CXCL6 ACAN SPP1 FGF23 COTL1 ANGPT2 TNFAIP6

Column: v1.xml-Table_3-Gene_Symbol
Genes (8): IBSP A2M CXCL13 THBS4 POSTN CCDC80 PDXK HTRA2

Column: v1.xml-Table_4-Gene_Symbol
Genes (15): CXCL13 LEP HTRA2 IBSP PAPPA LBP CRP NME2 AGRP HS6ST1 PTH CCL5 PLG CASP3 CCL23
